Gene lists read by software from the paper's tables and supplementary files (Rummagene). Names were converted to human gene symbols, whatever the organism studied; row order is not kept.

Genes (12): BCL2L2, AURKA, ANAPC1, CCNB2, OIP5, NCAPH, KPNA6, CCNA1, VDAC1, VDAC2, CKS2, DIABLO
Column: v1.xml-Table_1-ProbeSet_ID

Paper: PMC3818114
